Paper: PMC7782394
Gene lists read by software from the paper's tables and supplementary files (Rummagene). Names were converted to human gene symbols, whatever the organism studied; row order is not kept.

Column: 11307_2020_1538_MOESM1_ESM.docx-0-Unnamed_0
Caption: To determine expression of GLUTs and cytokines IL-**1**  (DOCX 17 kb)
Genes (6): IL6, PGK1, PPIA, SLC2A1, SLC2A3, SLC2A4
